Source: Rummagene, which extracts columns of genes from supplementary tables. Genes are given as human symbols even where the study used another organism, and not in the table's order.

Genes (10): ACTB, BAX, BCL2, CASP3, CASP8, CYLD, GAPDH, MLKL, RIPK1, RIPK3
Column: 12917_2019_Article_2167.nxml--Gene_name
Caption: were run in duplicates. Primer sequences used for determination of CASP3, CASP8, BAX, BCL2, RIPK**1**  Sequences for primers and accession numbers for genesCASP3CASP8BAXBCL2RIPK1RIPK3CYLDMLKLGAPDHACTBRN18S1

Paper: PMC6873574
